Paper: PMC6033695
Source: Rummagene, which extracts columns of genes from supplementary tables. Genes are given as human symbols even where the study used another organism, and not in the table's order.

Column: v1.xml-Table_1-Affected_gene
Genes (33): ACVR1 ANKH ARSA ATM CACNA1C CLN5 COQ4 DHCR7 DNMT3B ELP1 ERCC6 FANCA FXN GAA GBA1 GLA GP9 ITGA2B KCNJ2 KCNQ1 LAMP2 LIPA LMNA MECP2 MERTK PKLR PLP1 SBDS SERPINA1 SETX SMN1 SOD1 UBE3A
